Paper: PMC9706707 (part 7 of 20)
Source: Rummagene, which extracts columns of genes from supplementary tables. Genes are given as human symbols even where the study used another organism, and not in the table's order.

Column: mmc8.xlsx-Cattle-Unnamed_4
Genes (996): CFAP221 ABCC5 CHKA PTK2 TNNC1 CDX4 CREG2 ARID4A GRAP2 NPS MTRF1 MYDGF ANO1 PLEKHA7 ZNF512B CASP7 SPP1 RER1 CLN6 RHOU ABRA AKAP6 KLF15 XPOT GLA PSPC1 FAM110D GPATCH2 PPP1R8 SIRAL1 FLNB PTGS1 VSX1 LECT2 TMEM63B TMEM179 CHST7 PPEF2 JAKMIP2 RBM48 CSF1 PRDM1 GBA2 RAB39A HMGCR DISP3 TMEM39A COPB1 BCAP31 ATP6V0D2 ZNF609 PPARGC1A SETD6 FBXO3 CDH6 MDH1 R3HDM1 IQSEC3 XRCC2 RGL1 GNL2 FKBP1B RASGEF1C KLHL1 ATOSB RFC4 LEO1 PDK3 TPM4 OLFM4 IFT46 ADAMTS4 ERBB2 KIF6 ARPC5 GFRAL CYBA NRP1 AMER1 VAV2 TMEM120A CACNG4 IRX3 MLST8 IFIH1 FAM120A WSCD2 SPEN TMEM35A LONRF1 PUSL1 FERD3L AP4S1 PIGB PHF13 WFIKKN1 PKNOX2 ADD1 XPNPEP2 TRIM62 ARMC6 CHMP1A CROT LAMA4 SUCO SLC22A7 CUTC CCT5 KCNQ2 GNAO1 FCHSD1 STK11 TTC39A GABRA6 MAP3K5 KCNK1 COL13A1 GRIA1 IL12RB2 DLX1 GUCY1A1 TMEM237 KIF18B ASB5 GOT2 BCL7B CREB3L1 VSX2 HPS3 PLD5 GNA11 MAP7 PFN4 MAP1B AEBP1 WNT3A DPP9 GOT1 PDGFA COL2A1 CTPS1 DAPK1 FA2H ATP6V1G3 NT5C1A PLCB4 PLD6 OIT3 WNT8A SLC35F3 ECEL1 GMPPA UQCRQ SRBD1 GLRX5 TPP1 TRPC3 CCK TMEFF2 GJC1 SMIM5 MLLT10 CLCN4 FOXA2 GHSR RGS17 CARD10 TRNAU1AP FGF18 COCH LGI3 SLC44A2 UPF2 GRB10 CACNG1 SRM MMP2 WWC1 SLC5A10 PRRG1 ASH1L SALL1 EXOC3L1 TADA1 TBC1D1 PTTG1IP HNRNPU ZNF462 FRMD6 BAIAP2L1 CP NPM3 RXFP1 MIPEP CPA6 EPHB3 ABR WAC CD180 TBC1D9 SLC9A3 SELENOF CSMD1 ADGRA2 C8orf34 CALCR MGAT3 ITGBL1 ASPA FOXP1 DOCK9 KCTD4 MST1 PDK4 DEUP1 RRM1 BTG4 NFKBIB PPP1R13B CRBN DPF1 GADD45B KCNG1 TMEM116 LGI1 MMP24 RPAP3 FXR1 PPM1H KLHDC2 AFG2A ETV3 CNTN1 CIB1 FAM76A CHAT RBL1 PSMG2 GRIA3 IL1RAPL2 TMEM231 KCNIP4 BICDL1 MBIP TRIP13 CHRNA4 ST3GAL4 NMNAT2 MAMDC2 GRXCR1 DCAF13 DNTT GEMIN5 AHSG ALG3 CTNNA1 NT5DC2 ALG8 CYFIP2 ERGIC3 LRIT1 MPP3 RAB3GAP1 SCN2A NCBP1 GPR82 SACM1L ZCCHC7 ID3 DNMBP ADCY2 MTMR1 SLC43A2 MFN2 SORL1 PLA2G6 SNX11 MLXIPL SSB CAPRIN1 RGR CAPN1 MSI1 CTSC URM1 PIK3AP1 SFXN5 LRRC4C MT-ND1 ZFYVE9 PLEKHG5 KCTD20 SACK1C DIPK2A IMMT PRELID3A WEE1 CCDC172 GJA8 PCBD1 KLF5 NR0B1 GP2 TNRC6A DGKG PMP22 RECQL SLC9D1 KIRREL3 CABP7 MAEA MIP IRX4 PTBP2 CLK3 BTBD7 JADE3 REEP1 DDX51 RFX7 PCDH10 NAA40 PEX5L TBCD PUS7 DDX17 NR2C2AP SMOC2 DNAI3 PSMA3 TMEM47 XPO7 HOXB7 BROX OTX1 TCP1 ERG DNAJC27 CDC20 FOXA1 ERP44 LACTBL1 ZSWIM7 SLIT3 TYSND1 PITRM1 TXNDC9 HIF3A PDE6C EIF5B MTFR1L HECW1 MBTPS1 RPTOR ZMAT2 FAM13C NIPA2 ADAMTS19 MOCS3 CACNB1 ELOVL6 EPC1 GPR20 HAO1 RNF13 METTL23 SEL1L3 CA10 WHRN EPB41L4A HEY2 LLGL2 EBAG9 POR WNT2 IL33R UBE3D CNOT10 ABHD11 LEPROTL1 VPS37B MTRFR VEPH1 GPR139 SPATA17 WDR17 VTI1B MCOLN2 ATP9A COL8A1 TGIF2 FAM20C CENATAC ARMC2 DHRS7B STX2 GC PVALB CLDN3 CTSB MGA EVX1 TSEN2 TNS3 ORC1 CXCR4 PRCP PHB2 KGD4 GCG LIPA OTUD4 PLCZ1 TFIP11 POGZ BUB1 ATG4B RAI14 SLC22A15 ANKRD34B NOA1 RGS8 BMP6 CYB5D2 UTP18 RGMA PPM1D MTERF2 RASGRP1 RRN3 RABGAP1 LEMD2 PTGFR GALNS TTC7B KCTD16 LETM1 ERGIC1 MAPRE3 FZD9 ADORA2B SCUBE1 UBASH3B MNS1 AKT2 NDUFA10 SLC16A2 EXOSC7 CHST9 DIP2C UBXN6 SUCLG2 DLEC1 CADPS2 ECSIT AMOT WWC2 RGS10 RFLNB EIF2A NBR1 F9 TERF2IP ADAMTSL2 KCNC1 SURF2 INTS6 NRN1 HNRNPH3 STOML1 SLC1A3 SMARCA1 PUS10 GNE WT1 DNAJB4 RPRD2 NCSTN REEP4 GRIA4 OTOP3 MYOD1 CCT7 WDR70 IFNE TLE1 PPP3CB PLCG2 TRAPPC12 ADAMTS3 PNPLA7 SLC37A4 RPUSD1 CEP95 FYB1 DDX24 ERP27 TIMM22 RAB23 WDR43 HMMR TSPAN15 DIRAS2 ARHGAP31 ARFGEF1 NDUFB3 DNAJB13 TPX2 KLHL5 EN2 ARR3 PSMD13 NAA15 HDAC11 YAF2 DPH1 CSNK2A2 S1PR4 OXCT1 EPHX4 USP8 FKBP6 YIPF1 ERBIN BBS2 GPR50 CLCA1 MARS1 JARID2 SCFD1 RGS21 MKNK1 SLITRK1 CNDP1 DNAJC5 OGDHL NUBP2 CKAP5 TAF3 COG2 UBLCP1 ACAT1 ZFYVE26 FEZF2 SHISAL1 HOXC12 MAB21L1 SUGCT VSTM4 AFAP1L1 SACK1F CRYGN DDB2 GPR85 PCYOX1L MORN3 SEC31B RAI2 LPAR4 THOP1 LANCL1 OGDH CDKAL1 NCF2 DOCK3 KAT2B CHST8 MC5R GPR26 ACSM3 ADD2 DGKA RUNX2 LZTFL1 SVIL TP53INP1 NIF3L1 PTPRU LHX6 TXNRD1 NEXN LRFN1 ABCB9 MPDZ ZNF513 WDR3 ELOVL4 KCTD7 TESK1 ARSA NPVF CARTPT CLXN TUFT1 BSX POPDC1 GSTCD DNAH10 PTHLH WDR13 F13B NDUFAF7 NCAPD2 PITPNM3 ATCAY ADPGK TESK2 NEUROD4 EIF4G3 PLCB2 ATG13 TRMT5 CRISPLD2 DEK ZFYVE27 DPH2 GOLGA3 INHBA MAPK8IP3 RMI1 GPC4 PDK2 LAMC1 CDC40 CDC14A SMYD4 SLC13A3 ADAM17 MSH2 VPS39 FGF22 MYC SMARCA5 LAMTOR3 TIAL1 PICK1 FLAD1 DLX2 OPN5 ACSS2 KIAA0513 LRRC75A RTKN OSTN NRG2 EPHX2 GARNL3 DCUN1D3 HNF4G EMC7 IL18RAP DLL4 SFMBT1 EXOSC10 SLC4A5 RLF CANX SLC38A12 FBXO38 RALGPS1 MYF5 PLIN2 PRADC1 BRD1 NFKB1 TAAR2 HLA-DMA TMEM33 MIEN1 RPF1 RAD9A VIL1 CRISPLD1 EIF4E1B GEMIN6 SEC24A PUM3 NRGN SLC25A29 PDAP1 NGF CHMP2A YJU2B SLC26A7 CDKN1B ZNF385C SNX21 MACF1 PYGB SSC4D KLHL35 PRMT3 PTPRE HS3ST5 PSMB7 TSPAN1 FAM53B ANAPC4 DNAJB2 THEMIS RAD9B CD40 MGAT1 ASAP1 RPP40 EFHD1 SERPINE2 GTF2H5 ESRRB PPARD NPEPPS BNIP3 ADNP2 MYBPC1 ARL14EP MCRS1 IKBKB ESR1 LRIG1 ALDH18A1 ATG12 CLCN6 AGTR2 EIF3D CTXN2 DNPEP ANKS1A POLG2 STMN4 SEC63 USP1 ACP2 ZNF326 MPC2 PCDH1 SHCBP1 LMNB1 CAMLG QARS1 DRC11 MRPL39 AURKAIP1 RB1CC1 HOXD8 LGMN SERPINF2 TLE4 WDR54 CIDEC PLXND1 FILIP1 SHTN1 PRPF19 NEUROD6 SLC51A SLC25A12 TELO2 DUSP29 FAXC MRPL22 MRS2 FFAR2 C2orf76 RIC3 COL1A2 GID8 GAS6 RARS1 SFSWAP EP300 TRPC7 CDC123 NFRKB DDX5 SLC5A8 DGKD CPEB3 SYNDIG1 CACNA2D1 CSE1L DCUN1D5 USP5 HELLS WDR41 CHRNA1 TMPRSS9 NUBP1 GLI1 MSX2 FOXJ2 EPHB1 IDE TSLIG2 TRAP1 NKIRAS1 TSPAN12 TOMM70 ERGIC2 VIP INTS12 MEOX1 GLT8D2 SNTG1 TSEN15 C19orf44 SV2C SAMD7 GRM4 BOC POLL DBX1 FLT1 APOA4 TMEM266 GPR137B TNNC2 TJP3 PPFIBP1 NFATC3 ZMAT4 NFIX EEPD1 TSHZ3 NKX2-5 POP4 FREM2 IRX6 UNC79 ETS1 SRGAP3 SPINK6 SLC66A3 DVL3 ACE2 HEYL NARS1 FAH PDZRN4 TMEM198 GUCY2C PEX5 MEPE ARCN1 TUBGCP6 GDF2 CD9 CHUK HELT CTSS SCAF4 THSD7B CACNA1E CRH BARHL2 PSPH RUBCN LIMK1 MAPKAPK2 ZFC3H1 TBCCD1 FAM222B TIFA HTR7 VAX1 MYO1A RELL1 TFCP2 EIF3L LYSMD2 ANXA11 LHX8 CRAMP1 HHLA1 STRN3 CFAP97 AP3M2 NMBR RAB5A ENKD1 EXOSC2 EIF4G2 HABP2 HDHD5 P2RX2 CCDC60 SNRNP48 PHTF1 KIF4A ACSL1 BAMBI EBF2 NEK9 IFNGR1 PRKAB1 ZNF622 DPYSL4 GRN CA7 PCYT1B NADK2 EXOSC9 NID1 ZDHHC8 NR2F1 PRLH PTGFRN KIF5A HSPB3 CEP78 PPM1E SMARCB1 MADD PIK3C2B GUCD1 COQ8A RELT ORC3 MYADML2 MYOG HNRNPLL LRP3 PNN RASSF7 MT-CO3 NPRL3 DCN STX7 SNRPC SERBP1 CHURC1 RAD51C GFM2 RUVBL2 ATP10D TXN ZBTB46 SFRP4 PIGS KIAA1191 SLC6A13 EIF2B3 SUDS3 TLX3 COP1 STK25 PRDM4 THUMPD3 MRPL37 RAB37 POLR3B C1orf52 UBN1 VPS45 GPR19 PAX2 PEX6 BTBD6 MINAR2 NLRC3 NIPSNAP1 PPP1R26 AIFM1 SESN2 PDCL2 NVL ACOT7 MYT1 APP NOC2L TGM6 TENT5D SH3BP4 DQX1 PLK2 SARS1 FAM20A PTPN5 FPGT CLPS IGSF11 KIF27 PRR16 MAPK12 HSD17B2 NAV3 CLSPN TUBD1 CDH1 HOXB5 HMGCS1 CLRN2 FCRLA GRIK4 TBC1D2 AMOTL2 TOM1L1

Column: mmc8.xlsx-Cattle-Unnamed_5
Genes (996): PTDSS1 SLITRK1 DOCK4 FAM135A RGMA MCCC1 TLX3 AOX1 CDCP2 EEPD1 MSGN1 PRSS23 RALGAPA1 TFAP4 GCM2 PAK3 ZNF277 POFUT1 RASGRF2 SPATS2L MFN2 KIF9 LHX1 MT-ND3 WDR17 FSHR LYN TBCD KBTBD3 PDPR NUF2 NFATC1 EEFSEC GRIN3A ANKRD10 B4GALT3 DNM1 FBXO38 RPS6KL1 TTC29 OSBPL3 RS1 CDKN3 NPS RTCB CASD1 WSCD1 USP10 MYLK HHLA1 GRIFIN COQ10B IL12A CERK RPS6KA5 EHHADH UBTD1 GALC SGPP1 ALX1 FOXG1 RPE65 VTA1 POP4 GNG13 EPHA8 HOXC13 GABRG2 KREMEN1 MIEF2 TSPO OIT3 STX7 EFR3A VWA8 NKX2-5 IRS4 FKBP5 LRBA AHSG ZBTB39 SLC27A1 GNPDA1 ARHGEF7 RAD23A NPTN ACP5 EFNB1 DDX23 NFATC3 POGZ FERD3L BMP15 LRRK1 BSX SAMD4B ZDHHC14 GALNT1 PTGR1 MYBL2 LHX8 ANKRD13B RFC1 TM9SF3 FBXL12 PDCL2 CTNNB1 TECRL ROS1 NOVA1 NT5C1A PPP1R16B AGRP HNRNPU ADAM23 OTP UNC5B TGFBR3 MTFMT SCAF4 TESK1 SLC25A14 RUNDC3A TFPI2 PPP2R5C WNT6 ACTR1A TDRD3 TBX4 NLRX1 RSPRY1 RCC1L CALHM1 RBPMS CHAT SMNDC1 CSNK1G1 LRRC8D EIF3L ACOT12 NAGA QPRT FAT2 TUBG1 SORCS3 BAIAP2 NOX3 TELO2 LDB3 CALHM3 FEZF1 HOXD12 GAS2 SHTN1 IFT52 ZNFX1 RIOK3 LANCL2 CSTF1 TET2 SAMD7 CHN1 CMTM7 IFT88 SOX14 ASS1 TMEM220 FAM149B1 UBXN2B RAB33A KCNV2 MLXIP DYRK2 SPRY3 MATN1 ASTN2 RAB12 USP3 KHDRBS1 ARID5B AGK DDX28 BATF3 SEMA5B CDX4 GPR50 STRA6 FUT9 SIPA1 KCNQ3 THBS2 PTRH2 SSTR5 KCNH4 CHCHD1 SRPK1 TKFC DNAJB12 FTMT IFI35 GLRA2 LTBP2 DMAP1 SPARC C6orf89 NIT1 RGS19 DLC1 GEMIN5 OSTN PPP3CB NEIL3 DCBLD2 TMEM51 ACSS1 SOCS7 IFIH1 PHAF1 ERCC6L KLHL1 GATA4 LRRC52 CUL2 TAAR2 SLC26A4 NKX2-1 ARSA FEZF2 PPIL2 RCC2 KCNA10 MMP15 NCSTN CIMIP1 GUK1 PSMB2 NCBP3 FAM167B BTBD10 IPO5 CDCA7L RHBDF2 EMX2 GIP NSD3 RFX2 TMEM131 TRPC6 VPS39 TSPAN9 AFG1L ATP6V1G3 FLI1 TPP1 RHOV RAPGEF3 LGR4 PRDM1 TMEM132E EBF3 RHOU ATG4B CAPN2 WDR12 KCTD16 COL5A1 UFL1 KIF5A CAMK2G DEUP1 GRIA2 SPATA2 MANEA SCMH1 LIG1 SEC22B FBXL20 VPS41 LEPROTL1 WNT1 CRYZL1 OGFOD1 MID1IP1 HSPB3 WDR13 RHO NMRK1 FBXO42 CDC27 TRAPPC11 TMEM181 MDFIC2 C15orf61 CGGBP1 GFRAL GPR149 UBR2 ASIC4 ATP9A TBX19 AIFM1 MASP1 DAB2 DIP2A NOL11 CD82 GCNT2 NCOR2 HOXC10 ALDH18A1 CDR2L HYOU1 MEPCE ANO1 SEC24D DIP2B POLQ HTR2B GABRA6 WNT7A RFX6 PRKAG3 MAP4K5 DUSP23 MTFR1L HOGA1 CAMK4 CRYBA1 PTTG1IP FRMD6 CDC73 GMPS SMC4 IKZF5 CRY1 SNX19 LZIC GJB1 TRHR LRCH3 INSRR PNOC TIPE3 SNX3 HYCC1 EVX2 SLC45A3 EMC1 SNTN MEPE COPG2 GTF2H1 IGF2BP3 MYL4 CDH22 POLDIP2 ADAMTS10 SPEN BARHL2 MAPKAP1 SPTLC2 SLC1A4 ITGB1 OPRM1 CEMIP PCARE NR6A1 PTPRF IMPG1 EPAS1 OPN5 GPC4 PRMT8 PRPF40A SLC18A3 ALX4 RAB3IL1 DLX5 METTL9 IREB2 RAB40B HOXC11 ADAMTSL5 MYO1B EXOSC7 EXT1 LEF1 GPR139 B3GAT2 SYNRG TMOD3 CPB2 MT-CO2 SEL1L ELP3 PIRT N4BP1 CEP170 CUX2 AFDN TP53BP2 SLC7A5 CAMK1 HSPH1 LARS2 ZMPSTE24 SPHKAP TBPL2 KANSL1 RTN4R TFAP2D LMX1B SLC32A1 MYL2 OPRL1 NPY HSPA9 MYO1C MPDZ VPS18 TIMELESS GRIP1 METRNL MTMR1 RIMBP2 MOCS3 RPAP3 METTL21A FGF5 BTBD6 PCSK2 STK32C SYCP2L SYBU SSR3 CPLX3 MT4 SAMD14 MTFR1 NEUROD4 EPHX1 GDAP2 RGS21 INSIG1 PKD2 AP1G1 KCNV1 TPGS2 TRAPPC3 EIF4E1B RBKS RBL1 YY1 DLX6 ACBD6 ZNF362 SCRT1 NDUFB10 TPM4 SIRT1 ANGPT1 ARB2A KLHDC8A MPP4 VEGFA ZNF609 CLPS SST GRIP2 SCYL2 CREBBP CWC27 AK5 LRIT1 HOXB13 P2RX2 CNOT4 VPS37B CAMSAP1 SPAST NUDT5 KDELR2 NDUFS2 SLC18A1 GRIA4 LSM14A WNT7B ITIH5 NTHL1 YLPM1 FAM120B TINAG NHSL3 PAX7 NGB PLCE1 CSDE1 RYR2 TYRP1 GNB1 KCNN1 AKT2 ZNF346 KCNH2 IPO7 TOGARAM1 LCLAT1 IL19 CEP44 SLC30A2 DCUN1D5 KCNG3 ABHD10 PTH IRX4 SYTL2 PTPRE VWA3A IL9 SLC17A6 SNAP91 CHRNA9 CUBN PITX1 NTNG2 GALR2 CLEC3A PSMD4 MAP3K6 SLC11A1 DNAJC3 CERS3 KCTD3 MYPN DYTN TMEM161B ATP8B1 CAB39 PMVK ELFN2 TMCC3 PROM2 NUDT19 MTF2 SRP68 MAPK8IP2 BMF WIPI2 AARS1 CSMD1 MEAK7 ARMC8 GSPT1 BRI3 SIX4 PLSCR5 MC4R MTERF2 NCAPG CLN6 DMRT2 MGAT3 GKN2 MPZL1 FBXL7 FGF6 CAMKMT CHPF2 TGM6 POU3F4 KIF21B USP14 TMEM129 WDR77 DAAM1 EXOC1L ME1 ZSWIM7 PARP8 PLEKHG5 AGR2 GPR26 UNC5D SYTL4 CPN1 CHEK2 TMPRSS15 ABCB11 VWC2L EXOG CISH TASP1 CEP162 KRT12 TFIP11 SLCO2B1 RPS6KC1 EAF1 UPB1 MKRN2 ASB5 DRP2 RNF144B PPP1R9B PDE3B ZNF292 WBP2 EIF2S1 CDKAL1 RNF32 TMEM207 TRIM36 CISD2 EVX1 KCNN2 TUBGCP6 SIX6 OXLD1 MB21D2 EFCAB5 ABCB9 NUP98 CDK12 KCNJ13 NEK8 GPCPD1 AP1M1 DHX30 CACNG5 SEMA6D CANX EYA1 ANKRD22 OSTF1 AK7 CCNO SHE RAB10 UNC119 HOXC12 ATP2A2 NKX1-2 DUS1L TUBD1 MATK ZBTB7A HSD17B4 WNT8A DUSP29 BMS1 FTSJ3 RPN2 UQCRC1 GPR119 PLA2G2E EDNRB ATP8A1 ALKBH5 ENGASE SENP1 NKX2-2 NPRL3 PAK5 ZNF536 CAMLG GNAT3 FNDC3A MARS2 STK26 WDFY3 RAB25 HP1BP3 TRIP12 IRS1 TM9SF2 MYO9B AGAP1 CDC20B GNS PUSL1 MC5R TTC17 RGS6 ODR4 PLCB2 CPNE8 IFNAR1 NOC2L KLHL21 FKBP9 PTPN6 ARFGEF2 FOXK2 HOXD13 VIM VEZT NCAPH RPAP2 MRPL27 MNS1 NDNF CDC37 FGF9 PLPPR5 ZDHHC22 CARTPT SAP130 ADSS1 CYP26C1 EIF1B FSCN2 ARHGAP12 CPSF2 IARS2 OSR1 VEGFC MYH15 MYBPC3 KCNH5 TRPC7 KY RASD2 IL1R2 SCUBE3 GDF5 MYL9 POLL CACNG3 GRK2 GJD2 MTG2 ZNF319 MT-CO3 BIN1 POGLUT1 SEC23IP PRELP FXR1 CIDEC COMMD9 RABL3 GFRA2 HMGCS1 SFPQ CDK2 KCNQ2 ABI1 PRDM14 PIP5K1A MTNR1A AZIN1 PANX3 LRATD1 PPP1R3A NFYA WDR89 TMEM184B CSF1 AURKAIP1 ZCCHC4 ITIH2 LONRF1 CD81 SERPINF1 LRRC49 CDC42SE2 CDC25A CALR RNF13 TYR GRB14 MTOR PCMT1 DRD2 TMEM248 MAD2L1 NUMB CALB2 DBX2 MLLT6 SCAMP4 TAB1 ABL1 OPHN1 HPCA ZNF513 IDH1 PAH PRDM13 GBE1 SORBS1 USP48 B3GNT4 PARD6B COL2A1 HTR4 CPNE1 SHOC2 RBM26 TEX264 DPYSL2 BCS1L PIANP UTRN SIX3 BCAN OTX2 ANKS6 WDFY2 BPIFB6 PPP4R1 STT3B SCNN1G NPFFR1 PTK2 RICTOR GSX2 KLHL14 TLCD1 PEX2 VSTM2A SPDEF CFAP97D1 DARS2 AMZ1 FZD7 LHX5 TOR2A LZTFL1 SH2D5 GAPVD1 SETD2 DMRT3 TUT4 IMP4 PEBP4 PHEX RELA CDC14A LIN28B FSCN1 ZDHHC6 DENND4A TMEM144 PAF1 SMARCD2 TBX22 TMEM63C ATP8B2 PPA1 FIBCD1 MAP3K14 MKX PDK4 SPATA17 LRIT2 PSAT1 SRPK2 TSPAN12 NEK9 LRCH1 DHTKD1 RILPL2 IL21 LONP2 PRPF6 NUP214 FLT3 ACER1 CTXN2 KLHL3 MYT1L GADD45G ADGRL4 IL21R PRCC FAM217B MMEL1 EIF4G1 HELT ARHGAP31 ISL1 KRAS DBX1 RBBP7 TIMM22 SAXO6 CCDC126 GRXCR1 LANCL1 PCGF6 CEP41 PPP1CA UCHL5 KCNJ6 SERHL2 NR1H4 COL5A2 XRCC2 LACTBL1 SLC7A10 ANKRD13A FAM171B SYCN F2RL2 GCNT3 STAMBP EFTUD2 JCHAIN WEE2 CIT DHX58 MSX2 SLC18B1 MLXIPL BARX1 TENT5D SPC25 INTS3 NXPH4 BTG4 NDUFB5 IRX5 CHMP2A UPK1B STARD4 LXN C11orf58 MRPL50 SLC35B2 CRH MAD2L2 NETO1 SLC4A5 RBL2 MAB21L1 VPS37C GFPT2 CCR9 DLD FAM120A DRC2 CCT7 GAD2 PIGU SMAP2 HTR2A VRK1 UTP23 ADAMTS6 ATG10 GLRA3 CHRM4 GATA6 TMF1 MT-ND1 TM2D2 SH3GL3 SMIM18 XKR7 TRIM63 FANCD2 ARIH2 SASH1 NFKBIB CCDC172 GOT2 IL18 CLCN4 NRF1 RPP38 PPFIBP2 CNPPD1 ZMYND10 FGF16 WDR70 MRPL10 KIFAP3 HOXC9 MTMR9 KLHL26 PPFIBP1 VSX2 HAPLN2 LMX1A SLC13A3 GPR39 GULP1 KRT20 ARRDC3 DNAAF11 DYSF OR51E2 KBTBD13 GABRA1 CLRN1

Column: mmc8.xlsx-Cattle-Unnamed_6
Genes (997): LAG3 PLIN1 FTMT SLC41A2 SOX14 EIF2S1 AARS2 FLII CA7 EXOC1L IFNAR1 SESN1 TLN2 MINDY3 GLYCTK GPR139 CHMP2B OXCT1 LCP2 NIT1 OPN5 NIBAN2 CDS1 TOM1 POP4 TMCC1 DISP1 SURF6 PDE6D FICD DERL1 INTS2 PSMD6 PDZRN3 FEZF1 MCRS1 GSAP ITGA11 MAPK12 OPN4 RAPGEF3 MAEL GJA1 GABRG2 SLC35E3 SLC40A1 PPP6R3 UCK2 LMBR1L PTHLH ETV3 QPCT CAB39 EIF3D HPGDS DENND4A TMOD3 PCSK2 RPP40 ATG4C VEGFD ANXA6 GRIA4 ABCC5 ZNF821 MST1 URM1 CAMSAP1 BLNK FBP2 DNAJC9 TMEM161B ERGIC2 ZMYND12 RICTOR SIVA1 FLNA HECTD1 ADAMTS4 RELT FMR1 WAC YES1 VPS35 AMER1 DSCC1 PRIMPOL NOX4 PAX9 TP53I11 METTL27 VPS36 ABCB10 SEL1L EPC2 ADD3 NPEPPS TPPP2 SP5 PPP4R1 GPR119 ATOH8 TDG XRN2 WDR77 SUSD6 EPHA2 TSLIG3A DDX55 CLVS2 EIF3H YARS1 EIF4G2 DARS1 PBRM1 GGT5 SNX17 SFXN2 ZNF521 PRUNE1 ZNF292 TRIM24 PSKH1 ARSK HMGXB3 TMEM184C NIT2 CDC27 GUCA2B PPP3CB CYTH3 SMARCC1 DHTKD1 MC2R SLC25A14 TTC28 SLC18B1 MITF SH3GLB2 TRIM8 PRKAG2 DPH7 ADSS1 SYF2 VAX1 RAB39A ALG5 POLDIP2 GARS1 AIG1 MOGS PTBP2 KCNQ2 ERO1B CACNA1E RNGTT POC1B SORL1 GTF2A1 LIPA LIN9 MAPK6 PDE3B MOCS3 NDST4 MYT1L SLC38A11 PTGS1 NKIRAS1 ALG3 MRPL10 HSPG2 PSME3 ASB6 HNF1B PPRC1 C3orf38 ENKD1 XRCC2 TMEM50A BARHL2 ANGPTL2 GNAT3 DACT1 PITRM1 RMND5A F9 BAIAP2L2 BCL7B GATA3 CKAP5 STAMBP ZIC3 CNDP2 MYOCD HDAC11 HBEGF RAB11FIP2 IGF2BP3 RAD9A MTHFR KYAT3 SIRT6 SEC61A1 CTPS1 CIB1 ARID4B CD93 TTC17 MT-ND2 SEC31A RRH CAMLG METTL25B HOXB3 KIF23 RASGRP1 MEPE MAPK14 APOBEC4 TRAF4 GEMIN6 GDAP2 HOGA1 MCEE LPXN ORC5 LMAN2L NBEAL1 S100A4 CLIP1 COQ7 NMBR TAF6 DYNC2I1 TSC2 CADPS2 MLST8 DPH2 ALDH18A1 HTR1F YEATS4 PHYHIPL GAS2 RACGAP1 MYBL2 CLPX GNPNAT1 DCAF13 MOSPD1 NR0B2 STAU1 MAPRE2 DAPK2 CDH7 MAFF TNFAIP6 XPO6 CIDEC ATP7A BARX2 SYT1 ZFP36L1 MLLT3 CD81 TSN EHMT1 NPVF UNC45A DSTYK COPS7A PSMG2 AQP3 POLL CCNH PYM1 ZNF276 CDC16 JAM3 UNC13D ARMC3 FUT9 SPO11 SNAI1 ECT2 DOCK4 SMARCB1 MLLT10 SLC12A5 RSF1 ZMAT5 LAMC1 RUNDC1 ARV1 HSDL2 MMP15 COL14A1 GSC HOXB4 UTP3 HOXD12 LTBP2 DCBLD2 ACTR3 SFPQ NDUFAF7 RMND1 GRIP2 IGFBP2 TGDS MARCHF2 ZBTB7C PRDX3 IMMT SCYL2 SNX8 LRRC4C GJD2 FAM81B F2RL1 DNAJC3 ARMC6 TRMT10C VSX1 MYF6 YJU2 SLC5A11 SNX16 ARHGAP28 NCOA1 NWD2 B4GALT3 IFT81 EVX2 FEN1 GHITM GABRA3 PLCD4 ANAPC1 VCL CIB3 NEK6 NAB1 PI4KA NT5DC2 TMEM192 HYAL2 PANK2 ASB18 SLC26A11 BMF GPR153 PTP4A3 DPP8 LZTFL1 USP19 VWA3A CRKL COPS7B SHISA2 NOC3L CHRM3 PPA1 CUTC USP33 GOLGA5 SMPDL3A CLDN1 NR3C1 CALB1 EDNRB GPR82 CRYAB LDLRAD1 TLX3 UPRT PIRT ILF2 NEK1 TIMM22 PNO1 IL16 SLC26A6 MYOZ2 TMC2 FEZF2 GPATCH3 HEPACAM2 ZDHHC22 DDB1 AMPD2 GAD2 AGR2 MFSD8 AKAP10 MMEL1 TOR3A TLCD4 UBE3A ADRA1A GALNT16 AARS1 SLC38A9 RWDD3 SCRT1 PTPA GNPTAB ADAMTSL2 HSDL1 LDB3 CDA FAR1 STRIP1 RTN4R DGKA MAP7D2 FIRRM ADGRB2 WDR75 ITPR2 PARN DOT1L CSF1 PLEKHF2 ITGA6 KCNG3 MYSM1 PCCB AGFG1 DCAF7 DBX1 CCDC126 TRIP11 RNF13 OGFOD1 IDH1 SLC6A13 ABCF3 LYN MAP3K21 TPX2 SMYD4 LTF FMNL2 AAAS UBLCP1 YY1 CNNM1 AMZ1 ATG4B WDFY3 PDE4D SPATA17 TM2D2 VEPH1 BMPR2 APBB3 ADH5 KCTD10 HYOU1 PPWD1 KLF5 DOK4 PTK2B GARRE1 PEBP4 MCM5 SLF1 DPF1 NPR3 CHRNA2 CFAP144 SLC1A4 SKAP2 PRPF19 EIF5B RUSC2 ZBTB33 POMT1 TMEM198 NUP93 KCTD17 DNAJB2 TYR ESYT3 AGT MMRN1 PHB2 SLC13A3 TRAF6 RNF44 SPRY1 SAE1 MSX2 TYRP1 ATOH7 RCC1L CDC37 GUF1 SART3 TRIQK SAMTOR TRPM8 DLL4 SURF2 HPCAL1 MCM4 ZDHHC20 HELT OXTR IL12A IDE CALHM2 TFEB GLCE CD34 ACTN2 ARL14EP CTXN2 NGFR SPAG6 BTBD19 CPLX4 SLC35C1 MTMR4 NAGA PTGER2 FNIP1 SMOC2 IWS1 TAAR2 MYF5 HOXC6 PLEKHM2 LENG8 NLRX1 PLEKHD1 TRIP12 RASSF7 IPO5 NUS1 STK25 PDZRN4 CNOT6 G2E3 TENM3 LARP1 PLK4 ECH1 TELO2 GATA6 RRP7A MRTFA C16orf89 STXBP3 ASTN2 NRP2 RINT1 PLSCR5 POU3F4 MCOLN2 SUPT6H KAT6B DHX40 GPR63 R3HDML RAPGEF1 FN1 LMNB1 HSCB FABP6 FNBP1 UBXN6 SRPRA CDC123 TMED3 DTX4 CHAC1 KANK1 UPF1 FBXL2 PROM2 WAPL TLK2 BICRAL PCF11 AK1 FERMT2 KCTD4 UBR5 NUDT14 CPEB4 MVB12B ATG12 TERF2 MMACHC USP48 EVX1 ANPEP TTYH2 CCDC171 GYS2 MKRN2 KCNN3 SRFBP1 NAGLU CACNB1 NFYC EIF3A NUDT5 ISG20L2 DAZAP1 RAB6A PANX3 MINAR2 MAD2L1BP SIPA1L1 NUDT1 MRPS7 THPO FHL3 CD14 FN3KRP NAMPT SACM1L TINAGL1 CNGB3 TBX20 SIX6 CHRDL2 MTNR1A SATB1 ATP13A1 TSEN54 RIPK4 CCDC172 VWF RGR SMYD5 CEP250 LRMDA TGFBRAP1 THEMIS ACTR5 PREP SYDE2 YLPM1 SEMA3G HIBCH GAS2L3 DNAJC5 RBM15 B3GNT4 MRPS11 CLINT1 TIGD5 SIRT1 ATOSA SYT12 MRPL43 YEATS2 NAP1L4 APIP EDNRA KMT5B BBOX1 CA8 HERC4 XPOT RFC4 C5orf15 ZNF507 FANCL FGF18 CANX BCKDHB RBM22 TRH COPB1 GYS1 USO1 UBAC2 DCAF12 USP38 COL6A2 FBXO3 TBCCD1 APOOL SHLD1 SNX18 ZEB1 GNL2 SMC4 TEF CDCP2 KDM3A SHPRH NUDCD1 TRPM7 ASCC2 TMPRSS2 ASB15 EIF2A ALAD CKAP4 OBSL1 TASP1 NISCH BAIAP2L1 HAND2 CRY1 DPT NRDC FBXL12 MGLL PI4K2B ADAM23 TAGLN3 PHF12 GPSM2 GEMIN2 POLR1B FGF16 GSTCD NUP98 ADAMTS6 ARHGAP35 RBBP7 CASP7 SPATS2L ZDHHC14 KIF3B SNTN MOB3A NDFIP1 ZDHHC13 NCEH1 FADS3 LRRC18 GRK2 SLC2A6 TRRAP MSTO1 USP20 UGP2 CACNG2 C12orf43 MIEF2 ENDOD1 LACTBL1 UBXN2A CUL3 ACVR2A NCKAP1L SLC25A33 CLDN10 IL9 CNOT10 CRH SCAF4 SLC25A3 TTLL4 CCL5 SMYD1 TRA2B QSER1 RAD51C SSX2IP CEP78 TTC14 DLC1 ACACA CTNNB1 NOL8 ERLEC1 ABCG5 APEH KCNJ8 GNPAT ZNF800 MTERF2 IL12RB2 BRCA1 MMS19 KRR1 MYOG ZNF106 CA4 SH3BP4 FERD3L MRPL37 ETNPPL SAMHD1 METTL9 CLRN1 SLC25A38 FABP1 COQ10B TMEM120B STAG2 ZIC1 RAP2C ZNF335 SF3A3 MYCBPAP CDC42BPA C11orf58 GHRHR NPS CENPH CGRRF1 PSD2 HMMR CRYM AIRIM EYA1 MFSD12 BIRC6 RASL12 HERPUD1 ZBTB48 PHC1 LAMB1 NUF2 NFKB1 LRIG3 KCNF1 PPP1R8 USP43 ARSA TARBP1 KCNA10 WDR48 PRPF38A MCM3 PCSK1 C1orf52 LRRC52 SEC63 MFN1 ARSJ TEAD4 CKAP2L AEBP1 SRF PLCZ1 FLOT2 SLC18A1 ANO10 PRELID3A ZNF687 TMEM79 CYYR1 STX3 TMOD4 ETFDH ENOX1 PIH1D2 NOX3 PIK3CD NUBP1 L2HGDH MYBPC3 CARTPT SOCS5 PAK2 CLK3 RMC1 CARS2 KLHL31 EFEMP1 CNGA2 STK40 TET2 DPM2 TMEM237 FAM13C UXS1 MAB21L1 PAX7 PCDH1 HSPB3 ALX4 BLZF1 TRAPPC11 INTS10 ANKS4B HCCS C7orf57 THOC7 CAV1 MFN2 UROD FAM222B CNOT1 STRA6 UNK WBP2 SRPX2 TMEM63B CASP8 RHBDF2 HES5 CBX2 EXOC5 MEOX1 PRP4K PAX1 DNAH10 CTTNBP2NL CLCN6 NFXL1 PIM1 MCMBP KLHDC4 SEC23B GPR26 TUBD1 GDF2 ECSIT GPHN TRIB1 ATXN7L3 TBC1D23 CRTAC1 CROT MRPL48 SCRG1 PTPDC1 MAP7D1 IFT88 CD40 PTX3 KCNJ15 AGPAT4 TFAP2D TNPO3 HNRNPA0 MAP7 GOLGB1 SEC11A SCAF8 WNT8B NUP107 TAF3 RAD51B CCDC91 POP5 RFX2 THSD4 USP5 IARS2 PEX13 CEP83 BMP15 PDCL2 RET PHF3 ADD1 CLCN2 ITSN1 CDX4 PIAS2 HSD17B2 BRPF3 YAF2 VSIG4 SF3A1 RAB7A KDM5A INPP5D GET1 LMF2 PRMT3 IL7 TBC1D1 INKA2 WLS STAT3 IPO7 NKX2-2 ZMIZ1 PPP2R3C UACA NUP155 ASXL3 ZNF692 TENT5D ISL1 ORC3 PRR5L DUSP23 SGK1 ABHD3 AHCYL2 PTPN9 ATP6V1A

Column: mmc8.xlsx-Cattle-Unnamed_7
Genes (997): DHX32 TTC7B MMP28 NADK2 ADCY3 CHST11 CCNI GAPVD1 RER1 KCNN3 PI4KB JARID2 KCTD7 TM7SF3 EIF3A NEURL1B SLC7A9 GRPR ARMH1 MITD1 CXCR4 EXOC5 KCNIP4 RSAD2 PMP22 RCHY1 POLDIP2 NT5C1A ASB9 USB1 ZBTB2 PRKAG3 IFT46 KCNG2 CEP85 RPS6KA1 EBF3 EXOSC8 SEPHS1 ADAP2 VPS50 ARID4A SLC13A1 GLRB KCNT2 MYH15 MMP16 NIT2 TULP1 USP31 GGH SRL TAF3 ATOSB TMEM9B RBM15 TOX ITM2B TXNDC15 NRDC MYMK PRR7 SPDYA RAD9B MDFIC2 RAB39B EDNRB SVOP PLEK RAB23 PSMG2 TERF2IP THYN1 OPRK1 GMPPA TMEM120B SLC9D1 COPA TSPAN2 RYK CARTPT SIGIRR UFSP2 WARS2 RAB7A PBRM1 RAPGEF4 PTGFR DCAF7 LACTB CRYM VPS41 RTF1 SLC16A2 LRRC34 RAP1GAP ARHGEF16 MINAR2 STX1A LIN54 SLC9B2 DSTYK RAB5A DUSP4 GYS2 SEMA4B DAAM2 TEKT2 MCAM TBX20 STK3 FNTA KDM5A MYO5A DMRT2 FAM53B CCDC60 CHMP2A BROX KLHL1 SYNPR GNA11 LSM10 SLC6A15 OPRD1 NUP98 ABLIM3 PARD6A CD164L2 COL6A3 NAP1L4 IQGAP1 CENPP SLC25A29 FBXO4 DDX17 DNAJB2 FAM185A STK35 USP43 CLASP1 TMEM39A KLHL21 LRRC4C EBAG9 SPATA20 LEPROTL1 PRKCSH ACO2 WSCD1 NUP205 YY1 ILDR1 NPY5R A4GNT KIRREL3 PRR5L PRRG1 PTPRN ANKS1A NRG4 UTP3 HHLA1 IL21 PIGK TMEM72 PHKG1 SLC67A1 CHPF GCG ZBTB11 IPO8 STAT3 SESN1 ALG3 DBT SIRT7 GPR20 CHAC2 GJB5 BMPR1A SYT9 S100A10 CENPK REC114 GGA1 PVALB UBA5 CTPS2 ELMOD1 AATF NTN3 RAPGEF5 DRAM1 IDH3A PRR14L HPS3 FABP2 LRPAP1 NUP37 S1PR4 ING3 ITFG1 ADRA1D DCBLD1 CMKLR2 CYTIP NID1 PSEN1 TMEM184B IL12A JAG1 SCAF4 CTHRC1 BRI3 HAUS1 TXNDC11 BMP6 GJA8 TFCP2L1 SGSH SH2B3 GIP VAT1L MPP2 GRAP2 ZNF711 ESPL1 SPEN SFXN4 COL2A1 RAB2A PSMA4 VPS37B CTXN2 GDF10 ALG8 ZNFX1 WASHC5 ABCG4 SHLD1 TMEM179 SLC8A2 MEF2A SCUBE3 POLG CHRND TPP2 AIDA YDJC SLC16A8 TRAPPC3 RRAD NEXN GPATCH1 NAA60 LONP2 LONRF1 NMD3 MAPK14 RNF144A FMNL2 SLC6A2 PDP2 ZFYVE26 ODF1 CEP83 RBM39 REV3L VPS36 GLP2R IKZF2 C19orf25 ECD COL13A1 BICDL1 OSTN MICAL3 NDFIP2 POLR1F SCNN1G HEY1 SNX21 TMEM266 LIPT2 SETD5 MLLT3 GATA4 SEC62 MINDY1 PDCL2 MKS1 POLR3C EPHA2 AGTPBP1 TRAPPC4 DNAJC27 PNPLA6 WDR54 EPB41 GRM3 THBS1 TECPR1 TUB SACK1F RPGRIP1L PIK3R1 COQ9 INHA C9orf78 BTBD19 DUSP29 MMS19 CRYZ DISP3 NFKB1 CD93 SH3GLB2 TIAL1 TXNRD1 HTT FRZB DMP1 STIL DDX55 TEF AURKAIP1 GID8 CLK1 ING2 CAPN1 CCDC181 KCNB1 CHRNA3 GAPDH KIF27 GPR137B STAMBPL1 SLC35B1 NDST3 PPP6R3 GSE1 FBXO47 UQCC1 ENTPD3 UBFD1 CDKAL1 GNPDA1 TUBGCP4 GADD45B CDCA3 PDE6D INTS2 PDCD4 WWTR1 HSDL1 SF3B1 STK11 HSPA9 MT-CYB MAP2K3 FAM234A PROS1 PSMD13 NLRX1 DPYSL3 PTPN1 RAI2 PSMD1 SMARCAD1 MGA LTBP2 CPN1 GALR2 MAPK8IP2 ZNF277 DSN1 ADAMTSL2 MAD2L1 APP SPNS3 P2RY14 GZMA PTPN21 TRIP12 ARHGAP35 LPCAT3 RASD2 IQGAP3 XPO7 TTLL4 RHCG ZNF236 ERLEC1 MYF6 HORMAD2 TMEM135 CAPN7 SLC38A9 PLCB4 CDC37 ZDHHC22 ASB8 DNAJC17 ERGIC2 MYBPC1 ST6GAL1 FAABTP MST1R ZUP1 TFAP2A FGF5 MYBPC3 CCDC149 BMPR2 CHRNB3 SLITRK6 NPY2R TRAF4 CSGALNACT2 TMEM35A SBF2 KDM1A NXNL2 SNX2 DEPDC1 SLC34A2 OBSL1 BLTP3B ZDHHC16 METTL14 BARX1 SRSF3 VDAC1 KRR1 WDR17 IRX6 EPC1 SLC16A13 DLX3 PPFIBP1 MAP4K3 RGS6 USP6NL LYSMD2 PAK2 CNR2 SCNM1 EXOSC1 NT5DC2 MPP3 SLC18A3 TMCC1 EDEM1 ANXA11 LXN NPY1R KPNB1 SLC26A5 SGMS1 CANX TSC22D2 PLA2G4F ZDHHC5 WRAP73 GUCA2B AHSG TRAPPC11 DOHH ELP6 EGR3 PPME1 KBTBD8 TP53BP2 CLDN2 CDC42BPB PCYT1B PRPF38A CUL3 KCTD20 SPATA4 TINAG INSC AFAP1L1 SNAPC5 P4HA3 TSEN2 SORL1 FYB1 C1QTNF2 DPAGT1 TRAIP PPIL2 ENDOU FABP1 MDGA1 MITF DNAI3 NUP43 SOST ROBO2 TANGO2 ABCF3 TBC1D1 ACO1 PTPN14 LAMB1 LNX1 NR1D1 CAMK1G NDUFB5 SNRK ADAMTS3 ROCK1 MFN1 NKD1 NPTX1 MCMBP WNT8A BRD1 ZBTB1 NUP153 CDH22 OSER1 PRRC2B SEC63 CHUK IPO7 GSC POLH CDC23 RBM48 NIM1K RTTN IL10RA NKIRAS1 PLA2G4A TPP1 SYT7 RERGL TCEANC2 KCNAB2 NR1H3 SYPL2 UBR5 COXFA4L3 CMSS1 WASF2 TSLIG1 AKAP11 PKP4 TSEN54 CPSF2 CTSB LVRN AARS2 EXOC1L HNF1B CCDC91 TMEM63B HDHD5 PHAF1 SAT1 OSBP MBLAC2 PDE9A DLC1 TIPARP BRAP NEFL RELT KYAT3 BTRC ADD1 SEMA4G RFX2 C19orf44 TDRKH ST7L FBXL7 RIC8A PROSER1 PCDH10 NLN LRP8 CDH6 PURG RPA1 ISOC1 RAB10 RPS6KA6 SIRT1 NAPB KGD4 SACS TMEM248 PGD PGM2L1 EP300 SAMD11 ABCC5 B3GLCT GPC5 METTL3 ZNF385C CDKN2AIP SNCG FBLN7 MYCBPAP PLCD4 TRDMT1 ADAMTS20 C1orf52 E2F7 SCG5 LRIG1 ARMC2 EIF2S1 EIF3L CCDC89 GDF9 GNAL AIFM1 ANGPTL1 RGS20 PRDX3 DQX1 COQ7 UBA3 RGS4 CLEC3A CYP26A1 CDKN3 AGTR2 RPAP3 NKX2-2 MSANTD1 HS3ST5 DCP1A FAM78B HDAC4 CHST8 THAP1 SIPA1L1 ZDHHC8 NSMCE2 GSAP STRA8 CYB5A ITGB5 ADAT1 MEGF11 NR0B1 FTSJ3 PRKD3 BLTP3A NUDT5 TMEM117 WDR89 NR5A1 PFN4 GOT1 CEP162 USP33 CFAP126 CDC27 MADD ARPP21 ATP6V1A DNAAF2 FANCD2 DRC1 TSPAN13 CHRM3 HLA-DMA LMAN2L GAP43 ABLIM2 TTC28 FETUB SARAF ACOT12 ASAP2 GPR55 ADAM12 PTHLH RLF BCS1L CALHM5 KIF9 WSCD2 DOCK3 HACD4 KLHL4 KLHDC1 KIAA0930 VPS45 ABCE1 HTR7 NPR3 AMPH G2E3 ADAMTS1 TNN CUL4B THSD7B MKRN2OS UPRT MICU3 RANBP9 MAB21L3 DEGS2 PRKAB1 PDE6C POLG2 RABL3 PPP2R3C XPNPEP3 INTS12 MCU PHF24 SIL1 DAZAP1 TBC1D22B CCNY GPR183 IARS1 B4GALT3 SLC2A8 STRIP1 ZFPM2 ZP2 DIPK1A SPTBN1 THOP1 LHFPL4 MYD88 CAT PRDM11 ACAT1 BHLHE40 PAPPA HDAC2 POP4 MSX2 CASR ERO1B GNPNAT1 LHX3 ACKR3 TAF8 CTSZ CCDC90B NECTIN4 FBXO38 VWA2 CFAP58 SSR3 RUBCNL ZC3HAV1L AHCYL2 ACADS UPK1B ACSF2 KLHL20 DDRGK1 ENSA ZFC3H1 ADNP2 ALB SGCE MIP CCDC174 PYGO1 DDX5 ERP44 ZNF326 TTC9 FABP6 KLF5 PDZRN4 CYP1B1 SRCIN1 EXTL3 CNOT10 GPATCH2 BCAR3 HOGA1 INSIG1 MRE11 COMP RNF182 PRMT3 SPP2 SEPTIN12 ZNF513 ORAI1 TRNAU1AP SSPN CFAP100 FHL1 WBP2 DPYSL4 SCAF8 SLC38A8 BLOC1S6 RAB11FIP2 DDX4 HTR1B LRCH1 DEUP1 SOCS5 UBE3B GCK MC2R CPNE2 CRBN KLF10 SORCS3 STX3 RASGEF1B NAV1 FKBP15 AZIN1 ROR1 HDGF FIG4 PHB2 CAB39 INVS FGFR1 ZMYND10 DIPK2B NPLOC4 ELOVL5 SNRNP35 SETD4 KIAA2013 PRLH SIRT6 ID3 TMEM98 DAAM1 ANKS4B COPS5 HIF1A MT-CO2 RGMA RNF214 GPR15 NMNAT2 ADAMTS6 NCOA3 SCUBE1 DLX5 NOL7 RUBCN IFT56 ZPBP MYOC LYPD6B MCRS1 SUV39H2 NOTCH2 BORCS5 IFIH1 STMN4 INSRR CLCN1 OVOL2 SYNJ2 SAMTOR ATP8B2 ATRNL1 IKZF1 ABCB7 JADE3 AMER1 RPP30 ANKRD61 TELO2 NYX SAG PRRG3 DYRK1A TRANK1 KBTBD3 SEC11A GRIK4 DIP2B TIMP2 ANKRD27 PDCD10 PAN2 FCRL6 CDH20 DNAAF1 AGMAT AKTIP TSPAN1 CAMKV IGSF11 SHF PTPN12 SRMS ADCYAP1R1 SPINK6 MTARC2 SYT1 ZNF692 DOT1L PRKAA2 KLHL5 RECK ATP6V0A2 GABBR2 RAB3GAP1 USP48 QNG1 ADRA2A NDUFS5 COL8A1 HAO1 ESF1 GRHL1 FBXO42 DDHD2 MYOZ2 RFC1 DMRT1 ELOVL4 NECTIN1 COQ8A FOXJ2 PLPPR4 SLC39A6 HEPACAM2 FTO CCN1 MRS2 ZNF521 BSPRY SESN2 S1PR3 FSD1 FGL1 ATP1A1 FUT8 INA PIK3CG SLC45A2 POMGNT1 NUCKS1 KCNK2 GCNT4 INO80 RBBP6 NTSR1 KLHL27 ICA1 RASGEF1C MINDY3 GABARAPL1 FA2H NPEPPS URI1 B3GAT1 ADGRA1 ITPR2 MTRFR DPYSL5 NIF3L1 IRX5 ETV4 SLC10A2 HIF3A HTR2B MTMR1 PIK3C2B VSIG10 PKD2 PTPN5 KMT5C GEM MSI1 MAP7 KDM4B WNT5A COPB1 SLC22A15 CDC42SE2 MT-CO1 HORMAD1 GFI1B FMOD ABR GDAP1L1
